Gene lists read by software from the paper's tables and supplementary files (Rummagene). Names were converted to human gene symbols, whatever the organism studied; row order is not kept.

Genes (26): MCOLN1, MCOLN2, MCOLN3, PKD2, PKD2L1, PKD2L2, TRPA1, TRPC3, TRPC4, TRPC5, TRPC6, TRPC7, TRPM1, TRPM2, TRPM3, TRPM4, TRPM5, TRPM6, TRPM7, TRPM8, TRPV1, TRPV2, TRPV3, TRPV4, TRPV5, TRPV6
Column: 1479-7364-5-2-108.nxml--TRP_Gene; 1479-7364-5-2-108.pdf-3-TRPCl
Caption: genes are grouped into six different subfamilies based on their amino acid homologies (Table **1**)  Human TRP genesTRPClTRPC3TRPC4TRPC5TRPC6TRPC7TRPM1TRPM2TRPM3TRPM4TRPM5TRPM6TRPM7TRPM8TRPVlTRPV2TRPV3TRPV4TRPV5TRPV6TRPA1TRPP2TRPP3TRPP5TRPML1TRPML2TRPML3

Genes (25): MCOLN1, MCOLN2, MCOLN3, PKD2, PKD2L1, PKD2L2, TRPA1, TRPC3, TRPC4, TRPC5, TRPC6, TRPC7, TRPM1, TRPM2, TRPM3, TRPM4, TRPM5, TRPM6, TRPM7, TRPM8, TRPV2, TRPV3, TRPV4, TRPV5, TRPV6
Column: 1479-7364-5-2-108.nxml--TRP_Protein; 1479-7364-5-2-108.pdf-3-TRPCl_1

Paper: PMC3525231
